Gene lists read by software from the paper's tables and supplementary files (Rummagene). Names were converted to human gene symbols, whatever the organism studied; row order is not kept.

Genes (89): EEF2, NDUFA12, TUFM, CISD3, H1-0, TPM1, CLIC4, VCL, GLUD1, MYOM1, CNN1, FH, KRT8, CAPNS1, PKM, VDAC3, PRDX5, EPRS1, GLRX3, PGAM1, ECHS1, MDH1, SLC25A13, PRDX1, GNAI1, TOLLIP, ME1, PSMA4, ATP5PO, SDHD, MYH3, NDUFA1, HNRNPA1, ATP2A3, CCT5, QKI, BTF3, ACADVL, PYGL, ECI1, ATP5F1A, PDLIM5, ANK2, ENO2, FHL2, H2AC4, GOT2, GNA15, PRDX3, ENO3, MYBPC3, UQCRFS1, TUBB1, LDHA, RUVBL1, ME2, GAPDHS, GPI, ATP5F1B, VIM, PGAM2, ACTA1, PCCB, TAGLN3, TCEA2, TNNI3, PHB2, POPDC1, ALDH18A1, RPL6, FERMT2, TUBB4B, RACK1, RAD23A, NDUFA10, NDUFS2, ADSS2, RIDA, MYH8, CPT1B, ACSL1, TPI1, STK3, OXCT1, FUOM, TTN, EIF3A, LAMC1, NDUFB4
Column: mmc3.xlsx-DE_proteins-Gene
Caption: Supplementary material

Paper: PMC5440280
